Paper: PMC9125932
Source: Rummagene, which extracts columns of genes from supplementary tables. Genes are given as human symbols even where the study used another organism, and not in the table's order.

Column: 12885_2022_9463_MOESM3_ESM.docx-0-Additional_file_3_Summary_of_studies_reporting_significant_associations_of_proteins_in_pancreatic_cancer
Caption: A total of 177 EV proteins reported in 1**3**  Additional file 3. Summary of studies reporting significant associations of proteins in pancreatic cancer
Genes (167): CD47, KLK14, ITGB4, CCL17, GDF9, CLEC11A, ENTPD5, IL17F, DYNLRB1, PAK5, TNFSF14, FAS, NAPA, FGF5, VEGFA, INSR, FAM107A, BCL2, MUC1, SPHK2, CTF1, IL36A, IDE, FGG, FLRT3, EDA, TLR4, MAPK12, ANXA1, GDF11, ERP29, CCL3L1, IFNGR2, TNFRSF13B, CSNK2A1, PDCD6IP, F3, RXFP1, MAPK13, CD82, CD244, KLK6, PARK7, IMPDH1, ISG15, CCL28, PDGFRA, CEBPB, GCKR, FGFR4, LGALS3BP, TGFBR2, CD300C, CHEK2, TNF, CSRP3, FLT3LG, PLCG1, MAPK8, GPC1, ABL2, ACVRL1, SEMA6B, IBSP, METAP1, HIPK3, EPHA1, ADAM9, MMP13, CD63, CD4, AIP, ZAP70, IL17RB, ITGAV, BCL2L2, CKM, DYNLL1, IL1RN, C1QBP, MSLN, KYNU, SPARCL1, IL1A, IFNGR1, PRLR, CCL22, TPSG1, PECAM1, CD109, GDF2, BCL2L1, IL34, ITGA2, FGF2, APOD, HSP90B1, ASGR1, PRDX5, CD276, BIRC5, UBC, IFNG, LIN7B, MIF, CAMK2A, STAT6, LY9, DDR1, AIMP1, MAP2K1, CDH3, HK2, CA10, TNFRSF14, PRKCI, LCK, ERBB2, PDE9A, EGFR, SEMA6A, ING1, NMT1, IL12RB2, UBE2G2, SSRP1, BMPR2, CXCL5, TOP1, MAPK11, TNFSF13B, EPHA5, PDK1, MAPKAPK2, MET, SLAMF6, GDF5, EPCAM, FABP1, PDXP, B2M, KIF23, IFNB1, CXCL8, STK16, DHH, IDUA, TNFSF11, SAA1, ADAM8, POR, CA3, TNFRSF18, YES1, PPP3R1, IL27RA, AFP, CRLF2, MMP14, FLT3, PDXK, HSD17B10, WNT2, TYRO3, CXCL1, ETHE1, FABP5

Column: 12885_2022_Article_9463.nxml--Study
Caption: Across 39 included studies, which involved **2**  Diagnostic performance of proteins in extracellular vesicles for pancreatic cancerMPsGPC11.00100EphA20.940.960.930.63ZIP40.890.810.85EpCAMASGR1EGFRWNT2MIFc-MetIFNGR2ALIXSAA1MAPKAPK2C5 C6SPARCL1DYNLL1VEGFATLR4FLT3
Genes (149): BIRC5, B2M, TPSG1, TNFRSF18, TNFSF14, BMPR2, DHH, EDA, CLEC11A, MMP13, TNFRSF13B, GDF11, CTF1, KLK6, AIP, MAPK12, SEMA6B, GDF9, FGF5, CCL17, EPHA5, ERBB2, PRKCI, ZAP70, HIPK3, MSLN, PDK1, MAP2K1, GDF2, PDXK, IL12RB2, IFNGR1, FGFR4, FLT3LG, CD4, LGALS3BP, POR, TNFRSF14, F3, SSRP1, CHEK2, IMPDH1, NMT1, IL34, MUC1, STK16, CD109, TYRO3, APOD, PDE9A, MAPK11, PECAM1, PAK5, CCL3L1, CEBPB, BCL2, FAS, ABL2, CXCL1, AFP, SEMA6A, BCL2L2, IL17F, ERP29, CXCL8, KLK14, PLCG1, GCKR, NAPA, UBE2G2, ANXA1, GPC1, CD300C, FGG, ING1, IDE, TNFSF11, DDR1, CD82, CD47, IL27RA, IFNG, UBC, CA10, TGFBR2, LCK, CSNK2A1, HSD17B10, RXFP1, CAMK2A, FGF2, EGFR, AIMP1, PDXP, CKM, IBSP, PDGFRA, IFNB1, KYNU, EPCAM, CDH3, EPHA2, PRDX5, ACVRL1, HK2, FAM107A, YES1, INSR, LIN7B, CXCL5, DYNLRB1, MAPK13, CCL22, IL1RN, IL1A, KIF23, FLRT3, LY9, GDF5, FABP5, EPHA1, ISG15, CRLF2, TNF, HSP90B1, STAT6, C1QBP, SPHK2, ENTPD5, IL17RB, IL36A, ADAM9, IDUA, FABP1, PRLR, SLAMF6, PPP3R1, CA3, CD244, CSRP3, MMP14, PARK7, MAPK8, BCL2L1, CCL28, TOP1, METAP1, ETHE1, TNFSF13B

Column: 12885_2022_Article_9463.nxml--SPE
Genes (15): ASGR1, FLT3, WNT2, TLR4, GPC1, MAPKAPK2, EGFR, MET, DYNLL1, PDCD6IP, SPARCL1, SAA1, MIF, IFNGR2, VEGFA
